Paper: PMC8789914
Source: Rummagene, which extracts columns of genes from supplementary tables. Genes are given as human symbols even where the study used another organism, and not in the table's order.

Column: 41598_2022_5385_MOESM1_ESM.docx-0-Genes
Caption: RNA-seq data were generated for four LUAD cell lines (A549, NCI-H2**1**)  Supplementary Information
Genes (35): PPFIA4 S1PR4 BNIP3L IGFBP1 CCN5 DLX4 SEMA4B CITED2 LRP1 POFUT4 GUCY2D CYP26A1 GAL3ST1 RNF24 LDHA NDRG1 EFNA3 SPAG4 PFKFB3 CP RAB40B TMEM45A PNRC1 CASKIN1 PFKFB4 PGK1 SLC2A3 IGFBP3 ADM BHLHE40 EGLN3 YPEL1 ANKZF1 ERRFI1 DDIT4

Column: 41598_2022_5385_MOESM1_ESM.docx-3-Genes
Caption: RNA-seq data were generated for four LUAD cell lines (A549, NCI-H2**1**)  Supplementary Information
Genes (28): YPEL1 ADM POFUT4 PNRC1 CASKIN1 GAL3ST1 CYP26A1 PFKFB4 BNIP3L DLX4 IGFBP1 CP GUCY2D S1PR4 SEMA4B PPFIA4 DDIT4 PFKFB3 LRP1 NDRG1 RAB40B BHLHE40 EGLN3 ERRFI1 RNF24 SPAG4 TMEM45A PGK1
